Paper: PMC11099145
Source: Rummagene, which extracts columns of genes from supplementary tables. Genes are given as human symbols even where the study used another organism, and not in the table's order.

Column: 41598_2024_62009_MOESM1_ESM.xlsx-Suppl_Table_5-Unnamed_8
Genes (7): BCL11A, NAALADL2, NFIA, NUP133, OPHN1, PHF8, SON
